Paper: PMC12674355
Source: Rummagene, which extracts columns of genes from supplementary tables. Genes are given as human symbols even where the study used another organism, and not in the table's order.

Column: LABT_36_2463995.nxml-Table_2-Gene_symbol1
Genes (12): CYP1A2 CYP1B1 CAT NQO1 ARNT ACTB GAPDH CYP1A1 HMOX1 GPX2 GSTA2 SOD1

Column: LABT_36_2463995.nxml-Table_6-Unnamed_0; LABT_36_2463995.nxml-Table_7-Unnamed_0
Genes (7): SOD1 GSTA2 GPX2 HMOX1 KEAP1 NQO1 CAT
